Paper: PMC7873184
Source: Rummagene, which extracts columns of genes from supplementary tables. Genes are given as human symbols even where the study used another organism, and not in the table's order.

Column: 41467_2020_Article_20670.nxml--Unnamed_0
Caption: METTL9-mediated methylation of the corresponding peptide. For three proteins, i.e. NDUFB3, as well as CCNT**1**  Identified METTL9 substratesSubstrateAAASARMC6CCNT1CCNT2CNN1DNAJB12IDH2MDN1MYO18AMYO1DNDUFB3NUFIP2PDE8BRAVER1S100A9bSF3B4SLC30A1SLC30A5SLC30A7SLC39A14SLC39A4SLC39A5SLC39A6SLC39A7STT3BUBR4ZSWIM8
Genes (27): AAAS, ARMC6, CCNT1, CCNT2, CNN1, DNAJB12, IDH2, MDN1, MYO18A, MYO1D, NDUFB3, NUFIP2, PDE8B, RAVER1, S100A9, SF3B4, SLC30A1, SLC30A5, SLC30A7, SLC39A14, SLC39A4, SLC39A5, SLC39A6, SLC39A7, STT3B, UBR4, ZSWIM8
